Paper: PMC11653074
Source: Rummagene, which extracts columns of genes from supplementary tables. Genes are given as human symbols even where the study used another organism, and not in the table's order.

Column: zookeys-1221-051_article-129136__-s001.docx-0-Fragment
Genes (6): ATP5PF, F2, F3, F5, F7, F8
